Source: Rummagene, which extracts columns of genes from supplementary tables. Genes are given as human symbols even where the study used another organism, and not in the table's order.

Genes (8): C12orf57, C2, C3, C4A, C5, C6, C7, C9
Column: 41538_2024_Article_300.nxml-Table_3-Treatment

Paper: PMC11369157
